Paper: PMC12593992
Source: Rummagene, which extracts columns of genes from supplementary tables. Genes are given as human symbols even where the study used another organism, and not in the table's order.

Column: ao5c07936_si_001.pdf-0-S3
Genes (8): RPS25, RPS24, RPS13, RPS23, RPS16, RPS15, RPS17, RPS21
